Paper: PMC11949029
Source: Rummagene, which extracts columns of genes from supplementary tables. Genes are given as human symbols even where the study used another organism, and not in the table's order.

Column: jciinsight-10-186070-s190.xlsx-Transcriptomics-feature
Genes (96): A1CF, ACADM, ANKS1B, ANXA6, ATXN7L1, C11orf96, C3orf85, CALHM5, CAPN3, CCN2, CFB, CLIP3, CLMB, CSDC2, CSRNP3, CTSS, CXCL12, CYP46A1, DIRAS3, DMGDH, DYNC1I1, EEF1AKMT3, ENPP6, EPN3, F2R, F3, FHL2, FMO4, FRMD4B, GIPC2, GPR155, GSDME, GUCY1B1, GYPA, HLA-DPB1, HLA-DRA, HSPB2, IL1R2, IL2RG, IL7, INPP4B, IYD, KCNIP4, KCNK6, KDR, KRTCAP3, LACTB2, LCN12, LCP1, LST1, LYZ, MAFB, MGAM, MIOX, MMP7, MRGPRF, MSRB3, NES, NET1, NIPSNAP3A, NLGN1, NTF3, NYNRIN, PACC1, PAK6, PDZD9, PEG3, PLA1A, PLEKHO1, PTGDS, PTPN7, RNASE4, SALL2, SCD, SEMA4G, SERPINA6, SERPINF2, SIGLEC10, SLC16A14, SLC2A3, SLC9A3, SRGAP2C, SRSF12, STC2, STK32B, SYT17, TBXA2R, TGFBI, TMEM144, TMEM220, TNNT2, TPM2, TRIM50, TRPM3, ZNF385B, ZNF575

Column: jciinsight-10-186070-s190.xlsx-Proteomics_URINE-feature
Genes (89): ACP5, ADAMTS13, ADGRE2, AGT, ANP32B, APCS, APOA1, APOE, APOL1, BMPR2, C2, C3, C5, C9, CCL11, CD59, CD93, CDON, CFD, CFHR5, CLEC1B, CLEC7A, COL18A1, COLEC11, CPB2, CRIPTO, CRISP3, CRP, CTSH, CTSS, CTSZ, ECM1, EDAR, EPHA2, F10, F2, F7, F9, FCN3, FETUB, FGF19, FLT4, HRG, HSPB1, IL19, IL33R, INHBA, ITIH4, JAM3, KIT, KLK7, KLKB1, LBP, LUM, LYVE1, MB, MED1, MICA, MMP2, MST1, MSTN, NRG4, NRP1, PCSK9, PDE11A, PLG, PROS1, PTPN1, REN, SELP, SERPINA1, SERPINA10, SERPINC1, SERPIND1, SERPINF1, SERPINF2, SHBG, SIRPA, SNAP25, SPINT2, TGFBI, THBS4, TIE1, TNFRSF14, TNFRSF4, TPSB2, VCAM1, VSIR, XPNPEP1

Column: jciinsight-10-186070-s190.xlsx-Proteomics_Plasma-feature
Genes (98): ACVRL1, ADM, ALB, AMH, APOL1, BSG, BTC, CAST, CD40LG, CD5L, CD84, CDC42BPB, CDH2, CDON, CFI, CFL1, CHL1, CKAP2, CLEC4M, CNTN2, CNTN4, COLEC12, EFEMP1, EPHB2, EREG, F7, FAP, FGG, FLRT2, FLT3, FLT4, GDF2, GDNF, GPNMB, GPT, HK1, HMGCR, IGF1R, IL22RA2, IL6ST, INSR, JAG1, KDR, KIT, KLK11, KYNU, L1CAM, LAYN, LGALS2, LGALS3BP, LIN7B, LRP1B, LTBR, LUM, MATN2, MET, MMP2, MRC2, NACA, NCAM1, NCR1, NOG, NOTCH1, NTN1, OMD, OSM, PDE11A, PDE9A, PLAU, POMC, POSTN, PPIA, PRKCG, PRKCQ, PRKCZ, PROS1, PRSS1, PRSS22, PTEN, RAC1, RETN, RGMB, SELE, SET, SEZ6L2, SIGLEC1, SLPI, SMAD3, SPINT2, SPON1, SST, STC1, TIMP2, TMPRSS15, TNFRSF10B, TNFRSF14, TNFRSF17, UBE2G2

Column: jciinsight-10-186070-s191.xlsx-Transcriptomics-feature_id
Genes (96): AKAP12, ANKRD45, ANLN, ARL4C, ARL9, ARMC3, ASF1B, ASPHD1, ATF3, BFSP1, C1QTNF7, C3, CCL20, CDCA5, CDH3, CENPF, CP, CXCL1, CXCL2, CXCL6, CXCL8, CXCL9, DLGAP1, ELF3, ERFE, FAM111B, FBLIM1, FHL2, FOSL1, FSTL3, GBP4, GCNT3, GDF15, GPR174, GPR18, GXYLT2, HPCAL4, HRG, HRH1, HS3ST1, IDO1, IGDCC4, IKZF3, IQGAP3, ITGA8, ITGB6, KCNA3, LCN2, LETM2, LIF, LRG1, LRRN4, LTF, MAFF, MEGF11, MICAL2, MLLT11, MMP7, NEFM, NELL1, NFKBIZ, NNMT, P2RY10, PBK, PCLAF, PLA2G2D, PLTP, PNMA2, PPP1R1B, RARRES1, RASD1, REG1A, RGS4, RHOH, RNASE2, SCG5, SERPINA3, SERPINE1, SFN, SLPI, SOCS3, SPON2, SPSB1, STEAP4, TFPI2, TNFRSF12A, TNFRSF17, TRAT1, TRNP1, TTLL7, TUBB3, ULK4, VCAN, VSIG4, WDFY4, WNT2B

Column: jciinsight-10-186070-s191.xlsx-Proteomics_Urine-feature_id
Genes (100): A2M, ACAN, ADGRE2, ALCAM, ALDOA, APOA1, APOB, APOL1, BCAM, BMP7, BMPR1A, BSG, BST1, C2, C3, C6, CADM1, CCL14, CCL16, CCL23, CD200, CD33, CD5L, CD84, CFB, CHL1, CLEC1B, COL23A1, CSF1R, CSRP3, CST1, CTSV, CTSZ, ENO2, EPHB2, EPHB6, EPO, ERBB3, F11, FCER2, FCGR2A, FGF19, FGF9, FLRT2, FN1, GHR, GP6, GPC3, GSN, GSTP1, HAVCR2, HGF, HJV, HTRA2, IFNGR1, IGF1, IGF1R, IGFBP4, IL10RB, IL13RA1, IL17RA, IL18BP, IL1R1, IL22RA2, IL36R, IL5RA, JAM2, KDR, KLRK1, L1CAM, LGALS3BP, LGALS9, LIN7B, LRP1B, LRPAP1, LSAMP, LY9, MET, MFGE8, NEGR1, NTN4, NTRK2, OMD, PDCD1LG2, PGLYRP1, PIAS4, PLAU, PPBP, PRTN3, ROBO2, ROR1, SCARF1, SELE, SERPING1, SIRPA, SLAMF6, SPOCK2, STAT6, VEGFD, ZAP70

Column: jciinsight-10-186070-s191.xlsx-Proteomics_Plasma-feature
Genes (100): AGRP, AK1, AKR7A2, AREG, ARID3A, B2M, BAD, CALR, CAMKK1, CAPG, CCL1, CCL13, CCL23, CD4, CD40LG, CD59, CDNF, CHGA, CHKB, CST1, CST2, CST3, CST5, CST6, DKKL1, DSC2, EEF1B2, EFNA4, EFNA5, EFNB1, ENPP7, EPHA2, ERBB3, ESAM, ESD, FABP1, FAM3B, FGFR2, FSTL3, GAPDH, GDF15, GHR, GSTP1, H2AC25, H2AZ1, H2BC21, HMOX2, IGFBP2, IL3RA, LAYN, MB, MDH1, MEPE, MMP7, NACA, NBL1, NPPA, NRXN1, OAS1, OLR1, PA2G4, PDXP, PGD, PGLYRP1, PI3, PIANP, PLXNC1, PRDX1, PRDX6, PRKCZ, PROC, PRSS1, PRSS2, PRSS22, PSME1, RBM39, REG1A, REG4, RELT, RET, S100A9, SCARF1, SELP, SEMA3A, SEZ6L2, SGTA, SIGLEC7, SLAMF7, SNAP25, TFF2, TFF3, TGFB3, TIMP2, TKT, TNFRSF1A, TNFSF14, UBB, UBE2N, UNC5D, WNK3

Column: jciinsight-10-186070-s192.xlsx-Supplementary_table_S3_DIABLO_1-Unnamed_1
Genes (89): AKR7A2, AMIGO2, APBB1IP, ARMH4, ATOH8, BMAL2, BTK, C9, CACNA2D4, CASP2, CCL23, CD300LG, CDC42EP1, CFD, CFH, CLEC11A, CLIC1, CLU, COL8A1, CSF3, CTF1, CXCL1, CXCL6, CYP1B1, EIF4A3, ENO1, ENTPD3, F10, F3, F9, FABP3, FCRLB, FETUB, GAS2, GGT6, GSTA3, HNRNPAB, ICOSLG, IER3, IL17RD, IL1R2, IL20, IL6R, INHBA, ITIH4, LAMC2, LDHB, LRRN4, MAPK13, MAPK14, MIF, MRC1, MTNR1A, MUC1, MYC, NCAM1, NEFM, NNMT, NOTCH3, OSM, OSMR, PDE11A, PDE9A, PIAS4, PKM, PLAUR, PNMA2, PRKCG, PYCARD, REG1A, RTN4RL2, SET, SLC2A12, SLC35B4, SOAT2, TCF21, THBS4, TIMP4, TNFRSF19, TPT1, TRPM3, TRPM6, TSSK3, TUBA1A, UBE2G2, ULK4, VEGFD, YWHAH, ZYX

Column: jciinsight-10-186070-s193.xlsx-Cytokine-Supplementary_Table_S4_Enriched_Molecular_Features_Across_Complement_and_Coagulation_Cytokine-Cytokine_Receptor_Interaction_and_JAK-STAT_Pathways
Genes (10): CCL20, CXCL1, CXCL2, CXCL6, CXCL8, CXCL9, GDF15, LIF, TNFRSF12A, TNFRSF17

Column: jciinsight-10-186070-s193.xlsx-Cytokine-Unnamed_1
Genes (9): BMPR2, CCL11, EDAR, IL19, IL33R, INHBA, MSTN, TNFRSF14, TNFRSF4

Column: jciinsight-10-186070-s193.xlsx-Cytokine-Unnamed_2
Genes (16): BMP7, BMPR1A, CCL14, CCL16, CCL23, CSF1R, EPO, GHR, IFNGR1, IL10RB, IL13RA1, IL17RA, IL1R1, IL36R, IL5RA, PPBP

Column: jciinsight-10-186070-s193.xlsx-Cytokine-Unnamed_3
Genes (10): ACVRL1, AMH, CD40LG, GDF2, IL6ST, LTBR, OSM, TNFRSF10B, TNFRSF14, TNFRSF17

Column: jciinsight-10-186070-s193.xlsx-Cytokine-Unnamed_4
Genes (12): CCL1, CCL13, CCL23, CD4, CD40LG, GDF15, GHR, IL3RA, RELT, TGFB3, TNFRSF1A, TNFSF14

Column: jciinsight-10-186070-s193.xlsx-Cytokine-Unnamed_5
Genes (5): CXCL1, CXCL6, DIABLO, INHBA, OSMR

Column: jciinsight-10-186070-s193.xlsx-Cytokine-Unnamed_6
Genes (5): CSF3, CTF1, IL20, IL6R, OSM

Column: jciinsight-10-186070-s193.xlsx-Complement-Unnamed_2
Genes (18): C2, C3, C5, C9, CD59, CFD, CPB2, F10, F2, F7, F9, KLKB1, PLG, PROS1, SERPINA1, SERPINC1, SERPIND1, SERPINF2

Column: jciinsight-10-186070-s193.xlsx-Complement-Unnamed_3
Genes (8): A2M, C2, C3, C6, CFB, F11, PLAU, SERPING1

Column: jciinsight-10-186070-s193.xlsx-Complement-Unnamed_4
Genes (5): CFI, F7, FGG, PLAU, PROS1

Column: jciinsight-10-186070-s193.xlsx-Complement-Unnamed_5
Genes (7): C9, CFD, CFH, DIABLO, F10, F3, F9

Column: jciinsight-10-186070-s193.xlsx-JAK-Intersection_of_Proteins_Identified_by_MOFA_and_DIABLO_in_the_JAK-STAT_signaling_pathway
Genes (9): EPO, GHR, IFNGR1, IL10RB, IL13RA1, IL22RA2, IL5RA, PIAS4, STAT6

Column: jciinsight-10-186070-s193.xlsx-JAK-Unnamed_2
Genes (7): CSF3, CTF1, DIABLO, IL20, IL6R, OSM, PIAS4

Column: jciinsight-10-186070-s195.xlsx-Sheet1-Unnamed_1
Genes (7): C9, CFD, F10, F9, FETUB, ITIH4, THBS4

Column: jciinsight-10-186070-s196.xlsx-Figure_3C-Unnamed_1
Genes (31): C2, C3, C4A, C4B, C5, C6, C9, CD59, CFB, CFD, CFH, CFI, CPB2, F10, F2, F2R, F3, F7, F9, FGA, FGB, FGG, ID1, KLKB1, PLAU, PLG, PROS1, SERPINA1, SERPINC1, SERPIND1, SERPINF2

Column: jciinsight-10-186070-s196.xlsx-Supp_Fig_7A-Unnamed_2
Genes (43): A2M, C1QA, C1QB, C1R, C1S, C2, C3, C3AR1, C6, C8B, C8G, C9, CD59, CFB, CFD, CFH, CFHR2, CFI, CLU, CR1, F11, F12, F13A1, F3, F5, F9, FGA, FGB, FGG, ITGAM, ITGB2, KNG1, MASP2, PLG, PROCR, PROS1, SERPINA5, SERPINE1, SERPINF2, SERPING1, TFPI, VSIG4, VWF

Column: jciinsight-10-186070-s196.xlsx-Supp_Fig_7B-Unnamed_2
Genes (44): A2M, C1QA, C1QB, C1R, C1S, C2, C3, C3AR1, C5, C5AR1, C6, CD46, CD55, CD59, CFB, CFD, CFH, CLU, CR1, CR2, F11, F13A1, F2RL2, F8, F9, FGG, ITGAM, ITGAX, ITGB2, KNG1, MASP1, PLAU, PLAUR, PLG, PROCR, PROS1, SERPINA5, SERPINB2, SERPINE1, SERPINF2, SERPING1, TFPI, THBD, VSIG4

Column: jciinsight-10-186070-s196.xlsx-Supp_Fig_7C-Unnamed_2
Genes (37): A2M, C1QA, C1QB, C1R, C1S, C2, C3, C3AR1, C4BPA, C5AR1, C6, C7, C8G, CD55, CD59, CFB, CFD, CFH, CFHR2, CLU, CR1, F12, F2R, FGA, FGB, FGG, ITGAM, ITGB2, PLAUR, PROCR, PROS1, SERPINE1, SERPING1, TFPI, THBD, VSIG4, VWF

Column: jciinsight-10-186070-s196.xlsx-Supp_Fig_7D-Unnamed_2
Genes (37): BDKRB2, C1QA, C1QB, C1R, C1S, C2, C3, C3AR1, C5AR1, C7, CFB, CFD, CFH, CFHR2, CFI, CLU, F12, F13A1, F2RL2, FGA, FGB, FGG, ITGAM, ITGAX, ITGB2, PLAU, PLAUR, PROCR, PROS1, SERPINA1, SERPINB2, SERPINE1, SERPING1, TFPI, THBD, VSIG4, VWF
